Gene lists read by software from the paper's tables and supplementary files (Rummagene). Names were converted to human gene symbols, whatever the organism studied; row order is not kept.

Genes (23): ADAR AHCY ARF6 CHMP5 FECH FOXM1 FXN IGF1R METTL17 PARL PTPMT1 RICTOR SDHD SETD2 SKP2 SLC3A2 SREBF1 TEAD1 TYMS UBIAD1 UBR5 ZC3H13 ZMYND8
Column: ijms-26-11990.nxml-Table_1-FSGs

Paper: PMC12732374
